Source: Rummagene, which extracts columns of genes from supplementary tables. Genes are given as human symbols even where the study used another organism, and not in the table's order.

Genes (39): ATP2A2 ATP2C1 ATP5F1B ATP5F1C ATP5F1D ATP5F1E ATP5MC1 ATP5MC2 ATP5ME ATP5MG ATP5PD ATP5PO ATP6AP1 ATP6V0B ATP6V0C ATP6V0D1 ATP6V1A ATP6V1F COX4I1 COX5B COX6B1 COX7C CYCS ETFA NDUFA1 NDUFA7 NDUFA9 NDUFB11 NDUFB2 NDUFB5 NDUFB6 NDUFC1 NDUFC2 NDUFS2 NDUFS5 NDUFV1 PMPCB SDHC UQCRQ
Column: pone.0028160.s016.xls-Diff_exp_ATP_synthesis-Associated_Gene_Name
Caption: an up-regulation of glucose transporter 1 (Slc2a1) gene in both genotypes after 24-h hypoxia (**Table S15**)  Differentially expressed genes in response to hypoxia that are related to ATP synthesis. (XLS)  Click here for additional data file

Paper: PMC3229544
